Paper: PMC5766633
Source: Rummagene, which extracts columns of genes from supplementary tables. Genes are given as human symbols even where the study used another organism, and not in the table's order.

Column: 41598_2017_18934_MOESM2_ESM.xlsx-Table_S3-Unnamed_2; 41598_2017_18934_MOESM2_ESM.xlsx-Table_S3-Unnamed_3
Caption: the transcriptome of Vero cells by RNA sequencing (RNA-seq) (Fig. 1a and Supplementary Table **S1**)  Supplementary tables
Genes (114): SLC35D2, RPL18, INVS, CDRT15, SNX14, AGK, SRP72, MITD1, OFD1, OR2A14, CELSR1, RASIP1, AKR1B10, CFHR2, PHYH, DPP9, PKM, RPUSD4, USP35, RANBP10, PPIB, SYCP3, PTCH2, TMEM233, USF2, DEFA5, CCDC78, CCDC125, COL4A2, PTAR1, DIS3L2, NADSYN1, VN1R4, TPM4, FMN2, ZNF341, SLFN12L, IL12RB2, PFKP, RELB, OR8K3, NBPF3, C8orf33, COMMD7, JDP2, WDR33, PRAMEF10, MYO15A, FCHO1, BRSK1, COG7, EIF3J, HBQ1, SCNN1D, LILRA4, QKI, CIBAR2, PATJ, KIAA0319, VSNL1, GNB1, ZNF584, STRADA, RPL13, FNBP4, RPS2, CFL1, COL18A1, TBC1D8B, OR10C1, NONO, GPR132, SLC2A9, CFHR1, MRGPRX4, KIAA0825, H2AZ1, OR5H2, MAPK15, RRP1B, RSPH6A, DLAT, C4BPA, EXD3, OR2AJ1, CASP10, RRM2, CASP3, ZNF770, TPTE2, OSCAR, UHRF1, APOOL, EXOC5, NUDT5, PRAMEF17, CDRT15L2, PLOD1, BCL2L12, FUNDC1, TMEM25, SLC71A1, ZC3H7B, AKR1B15, ICAM2, TPTE, CEP295NL, DNMT1, MRPL52, N4BP2, SERTAD4, CD300C, GSTM5, ZNF787
